Paper: PMC5452392
Source: Rummagene, which extracts columns of genes from supplementary tables. Genes are given as human symbols even where the study used another organism, and not in the table's order.

Column: 13058_2017_854_MOESM2_ESM.xlsx-Table_S1-Target_Gene_list_composed_by_known_cancer_predisposing_genes_somatic_driver_genes_and_DNA_repair_genes
Caption: cancer predisposing, somatic cancer drivers or belonging to DNA repair pathways (see Additional file **2**)  with reference set of genes and SNPs used in this work. (XLSX 102 kb)
Genes (743): MPLKIP AFDN CSF3R NOX4 WT1 NUP214 IKBKB PTPRC CYP1A1 H2AX MEN1 FH DAPK1 HLA-DRA STK4 NBN EZH2 POLI CDK12 NLRP3 DAXX CCM2 ANKRD12 GUSB SRY SUFU CNOT3 RXRA TTC8 FGFR3 METTL14 MED17 GEN1 CHD8 CALR KIFC3 MED12 FANCC PIK3R1 NCOA3 ZNF844 PALB2 SBDS MSH2 PTH1R PDGFRA FOXI1 CYLD CRLF2 TP53 PARP2 CTNNB1 MUTYH MAPK8IP1 CEBPA RAD54L COL18A1 AP3B1 POT1 CYP11B2 XRCC2 UBR5 TFDP1 PTPN11 SMARCE1 APC FHIT OCA2 PHLDA1 PTPRB NEIL1 MMAB PTEN EWSR1 SMAD2 GRB10 TP53BP1 TRPS1 RB1 ERCC4 GOT2 NR1H2 CEP57 NCOR2 DNMT3A BTK WAS EP300 RAD51 FAT1 ETNK1 SFTPA2 CDH1 RPL22 RPL15 OGG1 BLOC1S3 UBE2A PALLD AICDA PRKDC PCNA ARHGAP26 PCBP1 FOXA2 ATRX TPR FBXW7 SMAD4 EPHB2 MLH1 AMHR2 EME2 LEPR GNAI1 CBX8 MSN KMT2A EPB41L3 HPS6 AMER1 ABCC11 NOTCH2 SDHD TSC1 ADH1C DMD ANK3 GATA2 ATP7B APEX1 NF1 JAK3 CDC73 NUMA1 TCF12 ABL1 DDX3X TRAF7 RANBP2 ERCC5 MKKS SOCS1 MEF2A ENG SLC25A13 ARTN RASA1 UNG BUB1B PRKCD RBM10 TRIM32 RANBP3 NEDD4L SPRED1 ANTXR2 TSC2 CYP7A1 MPG ING1 LUM RPL5 STAT5B ARL6 MLH3 ELF3 QKI TREX1 POLN CAD KALRN KMT2D UROD PRKAR1A PGM5 ZFHX3 CAST TOPBP1 COL4A5 PDPK1 SDHC SLX4 NOTCH1 ADCY1 ZNF91 GALT FBN2 TENT4A BCLAF1 KCNJ5 TDG REV3L GLMN SYNE1 MYB ZNF300 TET2 CHEK1 FANCG TENT5C MGAM TNFRSF13B KMT2C RRM2B SGK1 NSD2 TP63 BLTP3B MMS19 LRIG1 BRCA2 RPSA2 FGFR2 NONO ADORA2A SLX1A ARHGAP32 RBBP8 CUL1 BLTP1 SMARCA4 NTHL1 GATA1 RAD17 SETBP1 HUS1 COL4A6 FES POLR1A SERPINA1 CFTR CTNND1 TG TGFBR2 XPO1 PPOX RPS19 SPINK1 GOLGA5 AKT1 PAX5 CHEK2 PPP2R1A H3C2 TRIM7 UBE2N CIC TUBA1A TRIM37 FSHR CRTC3 ZMYM2 WHR1 KLF4 FGFR1 MN1 HPS3 GJB2 SDHB RAD23B RAD18 TBL1XR1 POLD1 HMGXB4 XRCC1 ABCB11 RNF213 MLLT3 HNF1A ATP8B1 PMS2 LMX1B EPHA2 SETMAR MYH9 ZNF750 RAD54B NABP2 MECOM WRN SMUG1 EPCAM AHNAK2 CBFB FAN1 CDC27 XRCC4 MATK CREB1 MNX1 ANTXR1 ANAPC1 RDM1 MRE11 NRAS BLM NUP98 NEIL2 MLLT10 DIS3L2 MTAP CLK2 MSH4 DHCR7 AXIN2 TBX3 DNAAF1 HCRT SPRY4 RSPH4A RECQL5 DCLRE1A PDE11A ZFP36L2 PDK2 KLF6 ZRSR2 GNAS GSTM1 AIRE STK11 ARID2 APAF1 PIK3CG DCLRE1C DUT ERBIN SRSF2 UNC13D CCAR1 SLC38A1 TDP1 SMOX VHL MED23 CSAD H3-3B XIAP MPL LYN IDH1 CHAF1A CBL KLLN FAS U2AF1 FLT4 MSH5 CSH1 MAP2K4 PLCG1 H3-3A ATN1 SNRPN ATM JAK1 DNAI1 CRTC1 TDP2 RET NPM1 PBRM1 EGFR MSH6 MAP3K4 ATR CTDNEP1 EEF1A1 TGFBR1 MBD1 CDKN1B ATP1A1 DTNBP1 JAG1 SETD2 CD96 PPP6C ENDOV SDHAF2 PTCH2 EME1 SPATA6 BCL2 CD79A NSD3 POLK APEX2 MYD88 DOCK8 SH3BP2 SMARCD1 TINF2 FANCL NUDT1 RPTN DNAH11 AKR1B1 BRAF SOS1 SLC26A4 EIF4A2 MAP2K1 MNAT1 TRRAP ECT2L POLM TCF7 KIT MAP2K2 NEIL3 CREBBP ABCB1 HELQ ARID1A PNKP EXT1 CASP8 ITK MC1R POLB XPA TNFRSF14 SOX9 AJUBA SPO11 LHCGR F12 DNM2 MAX CHD4 TNFRSF11A SMARCB1 PIP5K1A RHBDF2 MAP3K13 ERCC1 NEB FASN LMO1 TNF GTF2H5 G6PC1 LRRK2 FOXQ1 MTOR TBXT MAST2 GTF2H2 CCND1 LYST GTF2H3 BARD1 XRCC5 GTF2H4 TXNIP HMBS ERCC2 LZTR1 BCOR AMH SLC37A4 KRIT1 RGS17 CDKN2A BRIP1 PAX6 DDB2 PSEN1 HFE IL1RN ERCC3 IL32 ARHGEF6 KDM6A ERCC8 HPS1 CLTCL1 XRCC3 RPS15 RAD51D DOCK2 PMS1 DNAI2 ASPM ERCC6 ZNF132 SMC3 CARD11 APTX PGAP3 GTF2H1 AKAP9 MED13 AK9 CDK4 RHOA MAP3K1 MGMT BIRC3 RUNX1 AURKAIP1 FANCM DNAH5 STAG2 POLL PTCH1 RAC1 FOXL2 RAD21 SH2D1A HNF1B SERPING1 RAD9A ACVR1B TOX4 SPOP TGIF1 ERBB3 REV1 TYRP1 NHEJ1 HSP90AB1 MSH3 FGFR4 HRAS FANCB SLTM SDHA DHX9 SIL1 TMC8 TCF7L2 ADAM10 ACVRL1 CFH PRPF8 DKC1 TERT RAG1 CDKN2D ESCO2 NDN UBE2V2 FANCD2 STX11 PLEC CDKN2C GSTT1 RAG2 ELANE CACNA1D BAP1 COL7A1 KDR RECQL4 RNF139 CTTN AFP GNAQ IDH2 CDK7 LIG3 GBE1 IL7R KITLG FOXC2 MMP2 ATP2C1 FUBP1 RAD51C PHOX2B CD40LG TWIST1 TYR ZNF814 ATRIP B2M MBD4 NSD1 UBE2B SUZ12 ESR1 TMC6 CETN2 HLA-A BCL6 TMEM127 KEAP1 SIN3A FEN1 CSDE1 RNASEL HGF ASXL1 CTCF IL2RG NAV3 BMPR1A TSHR GPC3 RAD23A PDCD10 POLE MYOD1 TNFRSF10C HSPA8 RECQL FN1 HLA-DQB1 SH2B3 TRIP11 CYP2E1 POLG LPP TJP2 TOP3A NBPF10 ALKBH2 KRAS NCOA4 BRCA1 NF2 PRSS1 XRCC6 MAP3K3 RPA3 CCNH RSPH9 RAD52 GBA1 FANCA JAK2 PHF6 GPHN FLT3 PIK3CB SPEN SF3B2 CDKN2B HID1 MYH8 HLA-B ALK PRF1 HAX1 MSMB PIK3CA STAT3 FLCN CD40 ERBB2 PRDM1 TREX2 GLI3 KDM5C SMC1A NIN CYP11B1 NT5C2 LMNA HUWE1 EXO1 FZR1 ATG13 H3-5 LIG4 RNF43 GRIN2A RAF1 SQSTM1 TOM1 AXIN1 IKBKG MRPL36 POLR1B ARID1B LIFR ZFP36L1 OR2T35 SMARCAL1 TAF1 TNFAIP3 FANCF NME8 CUX1 RPGR GATA3 RBMX CLTC AARS2 CDKN1A KRT17 STS NFE2L2 ALKBH3 POTEF DDX5 AMPH ARID5B IRS2 XPC AOAH RAD50 GPS2 FOXA1 ITGA6 CDKN1C MUS81 NR4A2 SOX17 ADA NCOR1 RPA4 DICER1 CARM1 COL2A1 FBXO11 NFKBIE NUP93 PARP1 HPS4 HPS5 FANCI CD79B SART3 DDB1 MDC1 ARHGAP35 XAB2 EHBP1 ELAC2 DCLRE1B PABPC1 TRIO GNA11 CLIP1 FANCE RAD51B FMR1 POLQ MAD2L2 DNAAF2

Column: 13058_2017_854_MOESM2_ESM.xlsx-Table_S2-Classification_of_driver_genes_in_Tumor_Suppressors_TSG_and_Oncogenes_OG
Caption: cancer predisposing, somatic cancer drivers or belonging to DNA repair pathways (see Additional file **2**)  with reference set of genes and SNPs used in this work. (XLSX 102 kb)
Genes (304): TNFAIP3 PRKAR1A DIS3L2 SDHAF2 WRN BCOR SLC25A13 PTCH1 ERCC3 CDC73 ZNF750 NSD1 RECQL4 DKC1 AJUBA FGFR3 MED23 ITK HNF1A BMPR1A PTPN11 DNMT1 KANSL1 GPS2 NPM1 EZH2 GATA2 SIN3A GATA1 PRSS1 SERPINA1 AKR1B1 PPM1D EP300 CTCF KDM6A NOTCH1 STAG2 NOX4 CSF1R SUFU DIP2C GNAS TCF12 SOX9 JAK2 MSH6 CNOT3 NRAS FANCA MYCN CARM1 MET PIK3CA ACTB PPP2R1A SFPQ CASP8 MEN1 CDKN2A CUL3 PSIP1 FLCN PPP6C GBA1 BAP1 GPC3 FGFR2 CDH1 PRDM1 SMARCB1 CYLD ATRX CCND1 SEC31A MTAP TERT RPL5 CEBPA U2AF1 PHF6 ELF3 SDHB FBXW7 RHOA SETD2 THRAP3 NOTCH2 BRIP1 CDKN1A TCF7L2 CDC27 TAF1 AKT1 FOXA2 CSDE1 RET MAP2K4 FOXA1 ATM PDGFRA KRAS MYD88 ARID5B PAX5 TGFBR2 SOS1 TMCO2 TRIM37 FAT1 ZFP36L2 EIF1AX RBM10 CHD4 B2M SBDS RB1 POLH MYH2 CHD2 FGFR1 XPA RPTN XPC CCAR1 EEF1B2 SOX17 ROBO2 KMT2C GNA11 AXIN1 CARD11 KEAP1 MYB NBN DNMT3A TSHR MYC CSMD3 ZFHX3 TG EIF2AK3 BMPR2 SMARCE1 RUNX1 BRCA2 FUBP1 SRSF2 ABL1 MAX GJB2 SLTM FH RBMX EPHA2 ERCC2 NCOR1 AOAH RAD51C TBL1XR1 PGM5 PRRX1 MAP3K1 JAK3 AMER1 CIC GATA3 KIT HLA-B HRAS STK11 FANCC NUP98 RASA1 SMARCA1 UPF3B DDB2 TRAF7 CHD3 MED12 CBFB HFE MSH2 H3C2 APC ERCC5 GNAQ IL32 PBRM1 PIK3R1 NF1 ACTG1 ARID2 CRLF2 EMG1 EGFR ELANE TMEM127 CREBBP AXIN2 IDH2 ERCC4 PHOX2B FANCG BLM MTOR HLA-A KDM5C FZR1 CHEK2 CDKN1B SDHD RHBDF2 SRY H3-3A EXT2 SMARCA4 VHL ACVR1B FLT3 SETBP1 NKX3-1 TP53BP1 EPHA6 NFE2L2 DAXX ARID1A RAD21 SOCS1 CDK4 ERBB2 SDHC RAC1 KMT2D ABCB11 KAT6B SMOX TXNIP ZFP36L1 UROD TSC1 CBL SPTAN1 ERBB3 BRAF CDK12 SPOP FOXL2 OR2T35 BUB1B ALK KLF4 POLD1 NFATC4 ACVR2A MUTYH PMS2 SMAD2 STAT3 SDHA WAS INPPL1 ZNF292 CTDNEP1 ARID1B AFDN POLE HMBS NF2 TP53 TSC2 RNF43 ASXL1 MLH1 DDX3X CHD8 MPL DOCK8 TBX3 BRCA1 DICER1 COL7A1 ARHGAP35 RAD51D NCOR2 EXT1 SH2D1A SF3B2 RPL22 FAH FOXQ1 SMAD4 WT1 CUL1 PTEN TET2 CTNNB1 CTNND1 TGFBR1 IDH1 BCL2 PALB2 JAK1 MAP2K1

Column: 13058_2017_854_MOESM2_ESM.xlsx-Table_S3-Unnamed_12
Caption: cancer predisposing, somatic cancer drivers or belonging to DNA repair pathways (see Additional file **2**)  with reference set of genes and SNPs used in this work. (XLSX 102 kb)
Genes (50): TERT PTHLH ZC3H11A PEX14 GRIK1 RANBP9 NRIP1 MRTFA ARRDC3 GLG1 RAB3C TAB2 BABAM1 COX11 COL1A1 RAD51B TOX3 NTN4 HNF4G SLC4A7 ESR1 PDE4D ATF7IP ZMIZ1 SLC45A1 DNAJC1 GALC MAP3K1 TCF7L2 FGFR2 MRPS30 TGFBR2 ABCC4 FOXQ1 FBN1 PRC1 ROPN1L EBF1 TNIP3 ZNF365 CHST9 CCDC88C LSP1 CDCA7 TET2 ZNF577 ERBB4 CDYL2 SIAH2 ADAM29

Column: 13058_2017_854_MOESM3_ESM.xlsx-Table_S7-Variants_within_GWAS_blocks_control_MAF_0_01_case_MAF_control_MAF_within_gwas_breast_cancer_regions_deleteious_score_0_5
Caption: DNA repair pathways (see Additional file 2: Table S1 and S2 and Additional file **3**)  with results from SNPs in breast cancer-associated blocks, SNPs overlapping with somatic mutations and tested for truncations in candidate tumor suppressor genes. (XLSX 157 kb)
Genes (224): MAGI3 TCAF1 NOTCH2 AAR2 MCUR1 PIP4K2A KCNN4 SYT12 TCF20 BRD9 GHR PMM1 THOC5 EP300 CORO1B MAP1S PPP1R15B SLC5A5 SLC9A3 PBX4 CLSTN1 TMEM201 TM6SF2 SPAG4 ARL2 ZDHHC24 CATSPER1 ARHGEF5 CLPTM1L DDX49 MYO9B PHF20 SYT6 CCS PTPN22 RBM12 NNT CPNE1 TBX10 MTMR3 NEFH CTSW BATF2 TRIP13 PPP1CA NDUFA6 ZDHHC11 CABP2 MRPS30 PLEKHH1 CCDC157 BRMS1 CEP250 PDE4C CAPN1 TPPP OR2A5 PDE4DIP PES1 EMID1 PCNX3 GDF1 GAS2L1 GRIK1 MRTFA PIGU SEC14L4 ZNF155 B3GNT3 JAK3 NIBAN3 ZFHX4 SMG9 TBC1D10C SYT8 DENND2C CRISPLD1 FKBP8 LSP1 GPR152 SIRT5 ARRDC2 GGT7 KCNH7 CLEC18B PC USHBP1 SYVN1 SSH3 GRK2 HNF4G IFI30 CILP2 TP53INP2 EMB PROCR TMEM134 KRTAP5-4 SREBF2 AIP ATG2A ANKLE1 SLC25A17 ROPN1L PELI3 RAD51B SPTBN2 ACSS2 TPK1 BBS1 TM7SF2 SGSM3 SUGP1 RELA EIF1AD PIK3C2B ARG2 AP1B1 NDUFA13 FGFR2 L3MBTL2 CCDC124 NOBOX CARNS1 ZMAT5 SLC12A7 GSS NIM1K NF2 SF3A1 EHBP1L1 DPP3 MYH7B SLC6A18 SLC25A45 PGD BCL2L15 KIF1B CNBD2 LIF NAALADL1 SACK1C CDC42BPG RAD9A DESI1 RNASEH2C ZNF365 DFFA ADAM30 TMEM161A MVB12A OSBP2 TSPAN2 COL1A1 CRTC1 CHST9 ZFYVE26 ECHDC3 SF3B2 NDUFV1 BRCA2 SLC6A19 ELL DNAJC1 CYP2D6 CABP4 COMP KRTAP5-1 MAP3K11 RAPGEF4 MIER3 LTBP3 CEP72 RIN1 MEI1 ACO2 USE1 SMDT1 KLC2 CENPS-CORT SGCA NXNL1 UNC13A AMPD1 PIK3R2 HAPLN4 COLGALT1 EPB41L1 ADO RDH12 CD248 ANO8 CASZ1 ADSL FCHO1 MAP3K20 TTK NEK10 FBN1 DNAJB7 CCDC87 NIPSNAP1 SEC14L3 ERGIC3 SEC14L2 ZC3H7B TNRC6B OLFML3 TOB2 XPNPEP3 TBC1D10A NOL7 LRRN2 KRTAP5-5 DUSP18 POLD4 DHTKD1 OR2A25 ABHD8 PPA2 SIPA1 GDF5 GMIP TET2

Column: 13058_2017_854_MOESM3_ESM.xlsx-Table_S8-Genes_with_a_significant_unbalance_in_truncation_that_belong_to_our_target_genes_list
Genes (87): BRCA2 LRIG1 COL18A1 TRIM7 KMT2C BBS7 ATR MSH3 POLR1A ALKBH3 UROD AMH HMGXB4 BRIP1 BBS9 BCLAF1 CRTC1 ABCC11 SMOX CDC27 PDE11A HNF1A MSH6 ZNF814 ANK3 PAX5 IKBKB SIN3A JAG1 GJB2 PMS2 BBS10 AXIN1 DMD RPTN PIK3CB FANCC BRCA1 CFTR MSH5 LZTR1 POT1 CLIP1 OR2T35 SETBP1 POLL ECT2L HLA-A WRN POLN BBS2 DNAAF2 RAD51C CEP57 CLTCL1 ANAPC1 NF1 ERCC6 PARP1 NBN DNAH11 NOX4 SGK1 RAG1 SPRY4 BAP1 POLQ FGFR3 RBBP8 ERCC3 TYR RNASEL NLRP3 FANCM H3-5 CHEK2 ANTXR2 FBN2 CNOT3 MSH4 ASXL1 IL32 NBPF10 HLA-B FLCN AHNAK2 PTPRB

Column: 13058_2017_854_MOESM3_ESM.xlsx-Table_S9-Gene-wise_analysis_to_assess_enrichment_or_depletion_of_somatic_mutations_among_variant_carriers_only_genes_with_more_than_1_carrier_are_evaluated
Genes (168): DHX9 CST4 ERBIN FLT4 NAV3 TSC2 ZNF683 FAT1 TP53 CHEK2 RAD51C FLCN JAG1 DNAH5 POLN CPPED1 PTPRB ERCC6 PARP1 AXIN2 NLRP3 FLT3 ATR FMR1 FNIP2 FASN ABCC11 TNFRSF13B SERPINF2 SPRY4 MMP2 HNF1A H2AC21 MAP2K2 HSP90AB1 CNOT3 LYST GTF2H1 SURF1 PDGFRA BRCA1 CEP57 EPHA2 ASPM PAX5 TYR WRN LRRK2 EP300 ABCB11 BBS10 IL32 SLX4 KCNJ5 ALK TPR CPA3 KMT2C GALNT12 HLA-B CDC27 POLR1B FGFR1 TRIO NUP214 QKI BRIP1 FANCD2 MSH3 MEN1 COL7A1 RET PTCH1 CDH1 COL18A1 NCOR2 CYP1A1 PKHD1 EPB41L3 NEIL3 JAK2 FANCM RPTN REV1 NF2 POLQ FSHR DDB2 PIK3CB TET2 IKBKB HPS4 AKT1 BAP1 TP53BP1 KLF6 LMNA SLC9D1 SLC26A4 APC BLTP1 MYB TRIM32 TRIOBP LPP NBN TG PRF1 STIM2 POLE COL2A1 LZTR1 ELAC2 XRCC4 RNASEL STK11 CYLD OR52B4 NSD2 PPOX XPC NOX4 POLM FANCC ANAPC1 FGFR3 FGFR4 NSD1 BRCA2 ZNF85 TMEM127 MUTYH CFTR RAD51B ASXL1 SART3 HNF1B SIN3A SETBP1 MSH4 FBN2 FOXP4 EHBP1 POLL SQSTM1 PYGL MRPL24 AHNAK2 MBD4 UROD SCN10A ATM UBR5 MSH6 TRIM37 DNMT3A TSC1 DNAI1 NEB RAD50 SDHD LRIG1 NOTCH1 SMOX NSD3 POLR1A XPO1 PARD6A
